Paper: PMC9426667 (part 2 of 3)
Source: Rummagene, which extracts columns of genes from supplementary tables. Genes are given as human symbols even where the study used another organism, and not in the table's order.

Column: jjac033_suppl_supplementary_table_s7.xlsx-IBD_vs_control_-_R-gene; jjac033_suppl_supplementary_table_s7.xlsx-CD_vs_control_-_R-gene; jjac033_suppl_supplementary_table_s7.xlsx-UC_vs_control_-_R-gene; jjac033_suppl_supplementary_table_s7.xlsx-CD_vs_UC_-_R-gene
Caption: Click here for additional data file
Genes (283): AHR, AR, ARHGEF12, ARID3A, ARID5A, ARID5B, ARNT, ATF1, ATF2, ATF3, ATF4, ATF6, ATF7, BACH1, BACH2, BATF3, BBX, BHLHE40, BHLHE41, BMAL1, BPTF, BRCA1, CBX5, CCDC6, CDC5L, CEBPA, CEBPB, CEBPD, CEBPE, CEBPG, CENPB, CLOCK, CREB1, CREB3, CREB3L2, CRX, CTCF, CUX1, DBP, DLX2, DMBX1, DUXA, E2F1, E2F2, E2F3, E2F4, E2F8, E4F1, EBF1, EGR1, EGR2, EGR3, ELF1, ELF2, ELF4, ELK1, ELK3, ELK4, EOMES, EP300, ERF, ESR1, ESRRA, ETS2, ETV3, ETV6, ETV7, EWSR1, FEV, FLI1, FOXD2, FOXJ2, FOXJ3, FOXK1, FOXM1, FOXO1, FOXO3, FOXO4, FOXP1, FOXP3, GABPA, GATA1, GATA2, GATA3, GCM1, GFI1, GFI1B, GLIS2, GMEB1, GMEB2, GRHL1, GTF2I, GZF1, HBP1, HERPUD1, HIC2, HIF1A, HINFP, HLTF, HLX, HMBOX1, HMGA1, HOMEZ, HOXB4, HSF1, HSF2, HSF4, IKZF1, IKZF2, IKZF3, IRF1, IRF2, IRF3, IRF4, IRF5, IRF6, IRF7, IRF8, IRF9, IRX2, ISL2, ITGB2, JDP2, KLF12, KLF13, KLF16, KLF4, KLF7, LEF1, LMO2, LMX1B, MAF, MAFB, MAFF, MAFG, MAFK, MAX, MEF2A, MEF2B, MEF2D, MEIS1, MEOX1, MGA, MLX, MNT, MTF1, MYBL1, MYBL2, MYC, MYEF2, MYOD1, NANOG, NFAT5, NFATC1, NFE2, NFE2L1, NFE2L2, NFIA, NFIB, NFIC, NFKB1, NFKB2, NFYA, NKX2-2, NR2C2, NR3C1, NR3C2, NR4A2, NR6A1, NRF1, OLIG1, OLIG2, PATZ1, PAX5, PBX1, PKNOX1, PLAG1, PLAGL1, POU2F1, POU2F2, POU5F1B, POU6F1, PPARA, PPARG, PRDM1, PRDM4, PTEN, RARA, RARG, RBPJ, REL, RELA, REST, RFX1, RFX2, RFX3, RFX5, RFX7, RREB1, RUNX1, RUNX2, RUNX3, RXRA, RXRB, SIX4, SMAD3, SMAD4, SOX12, SOX13, SOX2, SOX4, SOX7, SP1, SP100, SP3, SP4, SPI1, SPIB, SPIC, SREBF1, SREBF2, SRF, STAT1, STAT3, STAT5A, STAT6, TAL1, TBP, TBX19, TBX21, TCF12, TCF3, TCF4, TCF7, TCF7L2, TEF, TFAP2E, TFAP4, TFCP2, TFCP2L1, TFE3, TFEB, TFEC, TGIF2, THRA, THRB, TOPORS, TP53, USF1, VDR, VENTX, XBP1, YY1, YY2, ZBED1, ZBTB14, ZBTB16, ZBTB18, ZBTB33, ZBTB49, ZBTB6, ZBTB7A, ZEB1, ZFX, ZKSCAN3, ZNF143, ZNF232, ZNF281, ZNF282, ZNF35, ZNF350, ZNF384, ZNF410, ZNF524, ZNF589, ZNF652, ZNF713, ZNF740, ZNF75A, ZNF784, ZNF8, ZSCAN16, ZSCAN26

Column: jjac033_suppl_supplementary_table_s8.xlsx-IBD_vs_NonIBD_-_D-Unnamed_2
Caption: Click here for additional data file
Genes (1610): ADNP, ADNP2, AEBP1, AEBP2, AHCTF1, AHDC1, AHR, AHRR, AIRE, AKAP8, AKAP8L, AKNA, ALX1, ALX3, ALX4, ANHX, ANKZF1, AR, ARGFX, ARHGAP35, ARID2, ARID3A, ARID3B, ARID3C, ARID5A, ARID5B, ARNT, ARNT2, ARX, ASCL1, ASCL2, ASCL3, ASCL4, ASCL5, ASH1L, ATF1, ATF2, ATF3, ATF4, ATF5, ATF6, ATF6B, ATF7, ATMIN, ATOH1, ATOH7, ATOH8, BACH1, BACH2, BARHL1, BARHL2, BARX1, BARX2, BATF, BATF2, BATF3, BAZ2A, BAZ2B, BBX, BCL11A, BCL11B, BCL6, BCL6B, BHLHA15, BHLHA9, BHLHE22, BHLHE23, BHLHE40, BHLHE41, BMAL1, BMAL2, BNC1, BNC2, BPTF, BRF2, BSX, CAMTA1, CAMTA2, CARF, CASZ1, CBLL2, CBX2, CC2D1A, CCDC17, CDC5L, CDX1, CDX2, CDX4, CEBPA, CEBPB, CEBPD, CEBPE, CEBPG, CEBPZ, CENPA, CENPB, CENPS, CENPT, CENPX, CGGBP1, CHAMP1, CHCHD3, CIC, CLOCK, CPEB1, CPXCR1, CREB1, CREB3, CREB3L1, CREB3L2, CREB3L3, CREB3L4, CREB5, CREBL2, CREBZF, CREM, CRX, CSRNP1, CSRNP2, CSRNP3, CTCF, CTCFL, CUX1, CUX2, CXXC1, CXXC4, CXXC5, DACH1, DACH2, DBP, DBX1, DBX2, DDIT3, DEAF1, DLX1, DLX2, DLX3, DLX4, DLX5, DLX6, DMBX1, DMRT1, DMRT2, DMRT3, DMRTA1, DMRTA2, DMRTB1, DMRTC2, DMTF1, DNMT1, DNTTIP1, DOT1L, DPF1, DPF3, DPRX, DR1, DRAP1, DRGX, DUX4, DUXA, DZIP1, E2F1, E2F2, E2F3, E2F4, E2F5, E2F6, E2F7, E2F8, E4F1, EBF1, EBF2, EBF3, EBF4, EEA1, EGR1, EGR2, EGR3, EGR4, EHF, ELF1, ELF2, ELF3, ELF4, ELF5, ELK1, ELK3, ELK4, EMX1, EMX2, EN1, EN2, EOMES, EPAS1, ERF, ERG, ESR1, ESR2, ESRRA, ESRRB, ESRRG, ESX1, ETS1, ETS2, ETV1, ETV2, ETV3, ETV3L, ETV4, ETV5, ETV6, ETV7, EVX1, EVX2, FAM170A, FBXL19, FERD3L, FEV, FEZF1, FEZF2, FIGLA, FIZ1, FLI1, FLYWCH1, FOS, FOSB, FOSL1, FOSL2, FOXA1, FOXA2, FOXA3, FOXB1, FOXB2, FOXC1, FOXC2, FOXD1, FOXD2, FOXD3, FOXD4, FOXD4L1, FOXD4L3, FOXD4L4, FOXD4L5, FOXD4L6, FOXE1, FOXE3, FOXF1, FOXF2, FOXG1, FOXH1, FOXI1, FOXI2, FOXI3, FOXJ1, FOXJ2, FOXJ3, FOXK1, FOXK2, FOXL1, FOXL2, FOXM1, FOXN1, FOXN2, FOXN3, FOXN4, FOXO1, FOXO3, FOXO4, FOXO6, FOXP1, FOXP2, FOXP3, FOXP4, FOXQ1, FOXR1, FOXR2, FOXS1, GABPA, GATA1, GATA2, GATA3, GATA4, GATA5, GATA6, GATAD2A, GATAD2B, GBX1, GBX2, GCM1, GCM2, GFI1, GFI1B, GLI1, GLI2, GLI3, GLI4, GLIS1, GLIS2, GLIS3, GLMP, GLYR1, GMEB1, GMEB2, GPBP1, GPBP1L1, GRHL1, GRHL2, GRHL3, GSC, GSC2, GSX1, GSX2, GTF2B, GTF2I, GTF2IRD1, GTF2IRD2, GTF2IRD2B, GTF3A, GZF1, HAND1, HAND2, HBP1, HDX, HELT, HES1, HES2, HES3, HES4, HES5, HES6, HES7, HESX1, HEY1, HEY2, HEYL, HHEX, HIC1, HIC2, HIF1A, HIF3A, HINFP, HIVEP1, HIVEP2, HIVEP3, HLF, HLX, HMBOX1, HMG20A, HMG20B, HMGA1, HMGA2, HMGN3, HMX1, HMX2, HMX3, HNF1A, HNF1B, HNF4A, HNF4G, HOMEZ, HOXA1, HOXA10, HOXA11, HOXA13, HOXA2, HOXA3, HOXA4, HOXA5, HOXA6, HOXA7, HOXA9, HOXB1, HOXB13, HOXB2, HOXB3, HOXB4, HOXB5, HOXB6, HOXB7, HOXB8, HOXB9, HOXC10, HOXC11, HOXC12, HOXC13, HOXC4, HOXC5, HOXC6, HOXC8, HOXC9, HOXD1, HOXD10, HOXD11, HOXD12, HOXD13, HOXD3, HOXD4, HOXD8, HOXD9, HSF1, HSF2, HSF4, HSF5, HSFX1, HSFX2, HSFY1, HSFY2, IKZF1, IKZF2, IKZF3, IKZF4, IKZF5, INSM1, INSM2, IRF1, IRF2, IRF3, IRF4, IRF5, IRF6, IRF7, IRF8, IRF9, IRX1, IRX2, IRX3, IRX4, IRX5, IRX6, ISL1, ISL2, ISX, JAZF1, JDP2, JRK, JRKL, JUN, JUNB, JUND, KAT7, KCMF1, KCNIP3, KDM2A, KDM2B, KDM5B, KIN, KLF1, KLF10, KLF11, KLF12, KLF13, KLF14, KLF15, KLF16, KLF17, KLF2, KLF3, KLF4, KLF5, KLF6, KLF7, KLF8, KLF9, KMT2A, KMT2B, L3MBTL1, L3MBTL3, L3MBTL4, LBX1, LBX2, LCOR, LCORL, LEF1, LEUTX, LHX1, LHX2, LHX3, LHX4, LHX5, LHX6, LHX8, LHX9, LIN28A, LIN28B, LIN54, LMX1A, LMX1B, LTF, LYL1, MAF, MAFA, MAFB, MAFF, MAFG, MAFK, MAX, MAZ, MBD1, MBD2, MBD3, MBD4, MBD6, MBNL2, MECOM, MECP2, MEF2A, MEF2B, MEF2C, MEF2D, MEIS1, MEIS2, MEIS3, MEOX1, MEOX2, MESP1, MESP2, MGA, MITF, MIXL1, MKX, MLX, MLXIP, MLXIPL, MNT, MNX1, MSANTD1, MSANTD3, MSANTD4, MSC, MSGN1, MSX1, MSX2, MTERF1, MTERF2, MTERF3, MTERF4, MTF1, MTF2, MXD1, MXD3, MXD4, MXI1, MYB, MYBL1, MYBL2, MYC, MYCL, MYCN, MYF5, MYF6, MYNN, MYOD1, MYOG, MYPOP, MYRF, MYRFL, MYSM1, MYT1, MYT1L, MZF1, NACC2, NAIF1, NANOG, NANOGNB, NANOGP8, NCOA1, NCOA2, NCOA3, NEUROD1, NEUROD2, NEUROD4, NEUROD6, NEUROG1, NEUROG2, NEUROG3, NFAT5, NFATC1, NFATC2, NFATC3, NFATC4, NFE2, NFE2L1, NFE2L2, NFE2L3, NFIA, NFIB, NFIC, NFIL3, NFIX, NFKB1, NFKB2, NFX1, NFXL1, NFYA, NFYB, NFYC, NHLH1, NHLH2, NKRF, NME2, NOBOX, NOTO, NPAS1, NPAS2, NPAS3, NPAS4, NR0B1, NR1D1, NR1D2, NR1H2, NR1H3, NR1H4, NR1I2, NR1I3, NR2C1, NR2C2, NR2E1, NR2E3, NR2F1, NR2F2, NR2F6, NR3C1, NR3C2, NR4A1, NR4A2, NR4A3, NR5A1, NR5A2, NR6A1, NRF1, NRL, OLIG1, OLIG2, OLIG3, ONECUT1, ONECUT2, ONECUT3, OSR1, OSR2, OTP, OTX1, OTX2, OVOL1, OVOL2, OVOL3, PA2G4, PATZ1, PAX1, PAX2, PAX3, PAX4, PAX5, PAX6, PAX7, PAX8, PAX9, PBX1, PBX2, PBX3, PBX4, PCGF2, PCGF6, PDX1, PEG3, PGR, PHF1, PHF20, PHF21A, PHOX2A, PHOX2B, PIN1, PITX1, PITX2, PITX3, PKNOX1, PKNOX2, PLAG1, PLAGL1, PLAGL2, PLSCR1, POGK, POU1F1, POU2AF1, POU2F1, POU2F2, POU2F3, POU3F1, POU3F2, POU3F3, POU3F4, POU4F1, POU4F2, POU4F3, POU5F1, POU5F1B, POU5F2, POU6F1, POU6F2, PPARA, PPARD, PPARG, PRDM1, PRDM10, PRDM12, PRDM13, PRDM14, PRDM15, PRDM16, PRDM2, PRDM4, PRDM5, PRDM6, PRDM8, PRDM9, PREB, PRMT3, PROP1, PROX1, PROX2, PRR12, PRRX1, PRRX2, PTF1A, PURA, PURB, PURG, RAG1, RARA, RARB, RARG, RAX, RAX2, RBAK, RBCK1, RBPJ, RBPJL, RBSN, REL, RELA, RELB, REPIN1, REST, REXO4, RFX1, RFX2, RFX3, RFX4, RFX5, RFX6, RFX7, RFX8, RHOXF1, RHOXF2, RHOXF2B, RLF, RORA, RORB, RORC, RREB1, RUNX1, RUNX2, RUNX3, RXRA, RXRB, RXRG, SAFB, SAFB2, SALL1, SALL2, SALL3, SALL4, SATB1, SATB2, SCAND3, SCMH1, SCML4, SCRT1, SCRT2, SCX, SEBOX, SETBP1, SETDB1, SETDB2, SGSM2, SHOX, SHOX2, SIM1, SIM2, SIX1, SIX2, SIX3, SIX4, SIX5, SIX6, SKI, SKIL, SKOR1, SKOR2, SLC2A4RG, SMAD1, SMAD3, SMAD4, SMAD5, SMAD9, SMYD3, SNAI1, SNAI2, SNAI3, SNAPC2, SNAPC4, SNAPC5, SOHLH1, SOHLH2, SON, SOX1, SOX10, SOX11, SOX12, SOX13, SOX14, SOX15, SOX17, SOX18, SOX2, SOX21, SOX3, SOX30, SOX4, SOX5, SOX6, SOX7, SOX8, SOX9, SP1, SP100, SP110, SP140, SP140L, SP2, SP3, SP4, SP5, SP6, SP7, SP8, SP9, SPDEF, SPEN, SPI1, SPIB, SPIC, SPZ1, SRCAP, SREBF1, SREBF2, SRF, SRY, ST18, STAT1, STAT2, STAT3, STAT4, STAT5A, STAT5B, STAT6, TAL1, TAL2, TBP, TBPL1, TBPL2, TBR1, TBX1, TBX10, TBX15, TBX18, TBX19, TBX2, TBX20, TBX21, TBX22, TBX3, TBX4, TBX5, TBX6, TBXT, TCF12, TCF15, TCF20, TCF21, TCF23, TCF24, TCF3, TCF4, TCF7, TCF7L1, TCF7L2, TCFL5, TEAD1, TEAD2, TEAD3, TEAD4, TEF, TERB1, TERF1, TERF2, TET1, TET2, TET3, TF, TFAP2A, TFAP2B, TFAP2C, TFAP2D, TFAP2E, TFAP4, TFCP2, TFCP2L1, TFDP1, TFDP2, TFDP3, TFE3, TFEB, TFEC, TGIF1, TGIF2, TGIF2LX, TGIF2LY, THAP1, THAP10, THAP11, THAP12, THAP2, THAP3, THAP4, THAP5, THAP6, THAP7, THAP8, THAP9, THRA, THRB, THYN1, TIGD1, TIGD2, TIGD3, TIGD4, TIGD5, TIGD6, TIGD7, TLX1, TLX2, TLX3, TMF1, TOPORS, TP53, TP63, TP73, TPRX1, TRAFD1, TRERF1, TRPS1, TSC22D1, TSHZ1, TSHZ2, TSHZ3, TTF1, TWIST1, TWIST2, UBP1, UNCX, USF1, USF2, USF3, VAX1, VAX2, VDR, VENTX, VEZF1, VSX1, VSX2, WIZ, WT1, XBP1, XPA, YBX1, YBX2, YBX3, YY1, YY2, ZBED1, ZBED11, ZBED2, ZBED3, ZBED4, ZBED5, ZBED6, ZBTB1, ZBTB10, ZBTB11, ZBTB12, ZBTB14, ZBTB16, ZBTB17, ZBTB18, ZBTB2, ZBTB20, ZBTB21, ZBTB22, ZBTB24, ZBTB25, ZBTB26, ZBTB3, ZBTB32, ZBTB33, ZBTB34, ZBTB35, ZBTB37, ZBTB38, ZBTB39, ZBTB4, ZBTB40, ZBTB41, ZBTB42, ZBTB43, ZBTB44, ZBTB45, ZBTB46, ZBTB47, ZBTB48, ZBTB49, ZBTB5, ZBTB6, ZBTB7A, ZBTB7B, ZBTB7C, ZBTB8A, ZBTB8B, ZBTB9, ZC3H8, ZEB1, ZEB2, ZFAT, ZFHX2, ZFHX3, ZFHX4, ZFP1, ZFP14, ZFP2, ZFP28, ZFP3, ZFP30, ZFP37, ZFP41, ZFP42, ZFP57, ZFP62, ZFP64, ZFP69, ZFP69B, ZFP82, ZFP90, ZFP91, ZFP92, ZFPM1, ZFPM2, ZFX, ZFY, ZGLP1, ZGPAT, ZHX1, ZHX2, ZHX3, ZIC1, ZIC2, ZIC3, ZIC4, ZIC5, ZIK1, ZIM2, ZIM3, ZKSCAN1, ZKSCAN2, ZKSCAN3, ZKSCAN4, ZKSCAN5, ZKSCAN7, ZKSCAN8, ZMAT1, ZMAT4, ZNF10, ZNF100, ZNF101, ZNF107, ZNF112, ZNF114, ZNF117, ZNF12, ZNF121, ZNF124, ZNF132, ZNF133, ZNF134, ZNF135, ZNF136, ZNF138, ZNF14, ZNF140, ZNF141, ZNF142, ZNF143, ZNF146, ZNF148, ZNF154, ZNF155, ZNF157, ZNF16, ZNF160, ZNF165, ZNF169, ZNF17, ZNF174, ZNF175, ZNF177, ZNF18, ZNF180, ZNF181, ZNF182, ZNF184, ZNF189, ZNF19, ZNF195, ZNF197, ZNF2, ZNF20, ZNF200, ZNF202, ZNF205, ZNF207, ZNF208, ZNF211, ZNF212, ZNF213, ZNF214, ZNF215, ZNF217, ZNF219, ZNF22, ZNF221, ZNF222, ZNF223, ZNF224, ZNF225, ZNF226, ZNF227, ZNF229, ZNF23, ZNF230, ZNF232, ZNF233, ZNF234, ZNF235, ZNF236, ZNF239, ZNF24, ZNF248, ZNF25, ZNF250, ZNF251, ZNF253, ZNF254, ZNF256, ZNF257, ZNF26, ZNF260, ZNF263, ZNF264, ZNF266, ZNF267, ZNF268, ZNF273, ZNF274, ZNF275, ZNF276, ZNF277, ZNF28, ZNF280A, ZNF280B, ZNF280C, ZNF280D, ZNF281, ZNF282, ZNF283, ZNF284, ZNF285, ZNF286A, ZNF287, ZNF292, ZNF296, ZNF3, ZNF30, ZNF300, ZNF302, ZNF304, ZNF311, ZNF316, ZNF317, ZNF318, ZNF319, ZNF32, ZNF320, ZNF322, ZNF324, ZNF324B, ZNF326, ZNF329, ZNF331, ZNF333, ZNF334, ZNF335, ZNF337, ZNF33A, ZNF33B, ZNF34, ZNF341, ZNF343, ZNF345, ZNF346, ZNF347, ZNF35, ZNF350, ZNF354A, ZNF354B, ZNF354C, ZNF358, ZNF362, ZNF365, ZNF366, ZNF367, ZNF37A, ZNF382, ZNF383, ZNF384, ZNF385A, ZNF385B, ZNF385C, ZNF385D, ZNF391, ZNF394, ZNF395, ZNF396, ZNF397, ZNF398, ZNF404, ZNF407, ZNF408, ZNF41, ZNF410, ZNF414, ZNF415, ZNF416, ZNF417, ZNF418, ZNF419, ZNF420, ZNF423, ZNF425, ZNF426, ZNF428, ZNF429, ZNF43, ZNF430, ZNF431, ZNF432, ZNF433, ZNF436, ZNF438, ZNF439, ZNF44, ZNF440, ZNF441, ZNF442, ZNF443, ZNF444, ZNF445, ZNF446, ZNF449, ZNF45, ZNF451, ZNF454, ZNF460, ZNF461, ZNF462, ZNF467, ZNF468, ZNF469, ZNF470, ZNF471, ZNF473, ZNF474, ZNF479, ZNF48, ZNF480, ZNF483, ZNF484, ZNF485, ZNF486, ZNF487, ZNF488, ZNF490, ZNF491, ZNF492, ZNF493, ZNF496, ZNF497, ZNF500, ZNF501, ZNF502, ZNF503, ZNF506, ZNF507, ZNF510, ZNF511, ZNF512, ZNF512B, ZNF513, ZNF514, ZNF516, ZNF517, ZNF518A, ZNF518B, ZNF519, ZNF521, ZNF524, ZNF525, ZNF526, ZNF527, ZNF528, ZNF529, ZNF530, ZNF532, ZNF534, ZNF536, ZNF540, ZNF541, ZNF543, ZNF544, ZNF546, ZNF547, ZNF548, ZNF549, ZNF550, ZNF551, ZNF552, ZNF554, ZNF555, ZNF556, ZNF557, ZNF558, ZNF559, ZNF560, ZNF561, ZNF562, ZNF563, ZNF564, ZNF565, ZNF566, ZNF567, ZNF568, ZNF569, ZNF57, ZNF570, ZNF571, ZNF572, ZNF573, ZNF574, ZNF575, ZNF576, ZNF577, ZNF578, ZNF579, ZNF580, ZNF581, ZNF582, ZNF583, ZNF584, ZNF585A, ZNF585B, ZNF586, ZNF587, ZNF587B, ZNF589, ZNF592, ZNF594, ZNF595, ZNF596, ZNF597, ZNF598, ZNF599, ZNF600, ZNF605, ZNF606, ZNF607, ZNF608, ZNF609, ZNF610, ZNF611, ZNF613, ZNF614, ZNF615, ZNF616, ZNF618, ZNF619, ZNF620, ZNF621, ZNF623, ZNF624, ZNF625, ZNF626, ZNF627, ZNF628, ZNF629, ZNF630, ZNF639, ZNF641, ZNF644, ZNF646, ZNF648, ZNF649, ZNF652, ZNF653, ZNF654, ZNF655, ZNF658, ZNF66, ZNF660, ZNF662, ZNF664, ZNF665, ZNF667, ZNF668, ZNF669, ZNF670, ZNF671, ZNF672, ZNF674, ZNF675, ZNF676, ZNF677, ZNF678, ZNF679, ZNF680, ZNF681, ZNF682, ZNF683, ZNF684, ZNF687, ZNF688, ZNF689, ZNF69, ZNF691, ZNF692, ZNF695, ZNF696, ZNF697, ZNF699, ZNF7, ZNF70, ZNF700, ZNF701, ZNF703, ZNF704, ZNF705A, ZNF705B, ZNF705D, ZNF705G, ZNF706, ZNF707, ZNF708, ZNF709, ZNF71, ZNF710, ZNF711, ZNF713, ZNF714, ZNF716, ZNF717, ZNF718, ZNF721, ZNF724, ZNF726, ZNF727, ZNF728, ZNF729, ZNF730, ZNF732, ZNF735, ZNF736, ZNF737, ZNF74, ZNF740, ZNF746, ZNF747, ZNF749, ZNF750, ZNF75A, ZNF75D, ZNF76, ZNF761, ZNF763, ZNF764, ZNF765, ZNF766, ZNF768, ZNF77, ZNF770, ZNF771, ZNF772, ZNF773, ZNF774, ZNF775, ZNF776, ZNF777, ZNF778, ZNF780A, ZNF780B, ZNF782, ZNF783, ZNF784, ZNF785, ZNF786, ZNF787, ZNF789, ZNF79, ZNF790, ZNF791, ZNF792, ZNF793, ZNF799, ZNF8, ZNF80, ZNF800, ZNF804A, ZNF804B, ZNF805, ZNF808, ZNF81, ZNF813, ZNF814, ZNF816, ZNF821, ZNF823, ZNF827, ZNF829, ZNF83, ZNF830, ZNF831, ZNF835, ZNF836, ZNF837, ZNF84, ZNF841, ZNF843, ZNF844, ZNF845, ZNF846, ZNF85, ZNF850, ZNF852, ZNF853, ZNF860, ZNF865, ZNF875, ZNF878, ZNF879, ZNF880, ZNF883, ZNF888, ZNF891, ZNF90, ZNF91, ZNF92, ZNF93, ZNF98, ZNF99, ZSCAN1, ZSCAN10, ZSCAN12, ZSCAN16, ZSCAN18, ZSCAN2, ZSCAN20, ZSCAN21, ZSCAN22, ZSCAN23, ZSCAN25, ZSCAN26, ZSCAN29, ZSCAN30, ZSCAN31, ZSCAN32, ZSCAN4, ZSCAN5A, ZSCAN5B, ZSCAN5C, ZSCAN9, ZUP1, ZXDA, ZXDB, ZXDC, ZZZ3

Column: jjac033_suppl_supplementary_table_s8.xlsx-IBD_vs_NonIBD_-_R-TF; jjac033_suppl_supplementary_table_s8.xlsx-CD_vs_NonIBD_-_D-TF; jjac033_suppl_supplementary_table_s8.xlsx-CD_vs_NonIBD_-_R-TF; jjac033_suppl_supplementary_table_s8.xlsx-UC_vs_NonIBD_-_D-TF; jjac033_suppl_supplementary_table_s8.xlsx-UC_vs_NonIBD_-_R-TF; and 2 more
Caption: Click here for additional data file
Genes (1609): ADNP, ADNP2, AEBP1, AEBP2, AHCTF1, AHDC1, AHR, AHRR, AIRE, AKAP8, AKAP8L, AKNA, ALX1, ALX3, ALX4, ANHX, ANKZF1, AR, ARGFX, ARHGAP35, ARID2, ARID3A, ARID3B, ARID3C, ARID5A, ARID5B, ARNT, ARNT2, ARX, ASCL1, ASCL2, ASCL3, ASCL4, ASCL5, ASH1L, ATF1, ATF2, ATF3, ATF4, ATF5, ATF6, ATF6B, ATF7, ATMIN, ATOH1, ATOH7, ATOH8, BACH1, BACH2, BARHL1, BARHL2, BARX1, BARX2, BATF, BATF2, BATF3, BAZ2A, BAZ2B, BBX, BCL11A, BCL11B, BCL6, BCL6B, BHLHA15, BHLHA9, BHLHE22, BHLHE23, BHLHE40, BHLHE41, BMAL1, BMAL2, BNC1, BNC2, BPTF, BRF2, BSX, CAMTA1, CAMTA2, CARF, CASZ1, CBLL2, CBX2, CC2D1A, CCDC17, CDC5L, CDX1, CDX2, CDX4, CEBPA, CEBPB, CEBPD, CEBPE, CEBPG, CEBPZ, CENPA, CENPB, CENPS, CENPT, CENPX, CGGBP1, CHAMP1, CHCHD3, CIC, CLOCK, CPEB1, CPXCR1, CREB1, CREB3, CREB3L1, CREB3L2, CREB3L3, CREB3L4, CREB5, CREBL2, CREBZF, CREM, CRX, CSRNP1, CSRNP2, CSRNP3, CTCF, CTCFL, CUX1, CUX2, CXXC1, CXXC4, CXXC5, DACH1, DACH2, DBP, DBX1, DBX2, DDIT3, DEAF1, DLX1, DLX2, DLX3, DLX4, DLX5, DLX6, DMBX1, DMRT1, DMRT2, DMRT3, DMRTA1, DMRTA2, DMRTB1, DMRTC2, DMTF1, DNMT1, DNTTIP1, DOT1L, DPF1, DPF3, DPRX, DR1, DRAP1, DRGX, DUX4, DUXA, DZIP1, E2F1, E2F2, E2F3, E2F4, E2F5, E2F6, E2F7, E2F8, E4F1, EBF1, EBF2, EBF3, EBF4, EEA1, EGR1, EGR2, EGR3, EGR4, EHF, ELF1, ELF2, ELF3, ELF4, ELF5, ELK1, ELK3, ELK4, EMX1, EMX2, EN1, EN2, EOMES, EPAS1, ERF, ERG, ESR1, ESR2, ESRRA, ESRRB, ESRRG, ESX1, ETS1, ETS2, ETV1, ETV2, ETV3, ETV3L, ETV4, ETV5, ETV6, ETV7, EVX1, EVX2, FAM170A, FBXL19, FERD3L, FEV, FEZF1, FEZF2, FIGLA, FIZ1, FLI1, FLYWCH1, FOS, FOSB, FOSL1, FOSL2, FOXA1, FOXA2, FOXA3, FOXB1, FOXB2, FOXC1, FOXC2, FOXD1, FOXD2, FOXD3, FOXD4, FOXD4L1, FOXD4L3, FOXD4L4, FOXD4L5, FOXD4L6, FOXE1, FOXE3, FOXF1, FOXF2, FOXG1, FOXH1, FOXI1, FOXI2, FOXI3, FOXJ1, FOXJ2, FOXJ3, FOXK1, FOXK2, FOXL1, FOXL2, FOXM1, FOXN1, FOXN2, FOXN3, FOXN4, FOXO1, FOXO3, FOXO4, FOXO6, FOXP1, FOXP2, FOXP3, FOXP4, FOXQ1, FOXR1, FOXR2, FOXS1, GABPA, GATA1, GATA2, GATA3, GATA4, GATA5, GATA6, GATAD2A, GATAD2B, GBX1, GBX2, GCM1, GCM2, GFI1, GFI1B, GLI1, GLI2, GLI3, GLI4, GLIS1, GLIS2, GLIS3, GLMP, GLYR1, GMEB1, GMEB2, GPBP1, GPBP1L1, GRHL1, GRHL2, GRHL3, GSC, GSC2, GSX1, GSX2, GTF2B, GTF2I, GTF2IRD1, GTF2IRD2, GTF2IRD2B, GTF3A, GZF1, HAND1, HAND2, HBP1, HDX, HELT, HES1, HES2, HES3, HES4, HES5, HES6, HES7, HESX1, HEY1, HEY2, HEYL, HHEX, HIC1, HIC2, HIF1A, HIF3A, HINFP, HIVEP1, HIVEP2, HIVEP3, HLF, HLX, HMBOX1, HMG20A, HMG20B, HMGA1, HMGA2, HMGN3, HMX1, HMX2, HMX3, HNF1A, HNF1B, HNF4A, HNF4G, HOMEZ, HOXA1, HOXA10, HOXA11, HOXA13, HOXA2, HOXA3, HOXA4, HOXA5, HOXA6, HOXA7, HOXA9, HOXB1, HOXB13, HOXB2, HOXB3, HOXB4, HOXB5, HOXB6, HOXB7, HOXB8, HOXB9, HOXC10, HOXC11, HOXC12, HOXC13, HOXC4, HOXC5, HOXC6, HOXC8, HOXC9, HOXD1, HOXD10, HOXD11, HOXD12, HOXD13, HOXD3, HOXD4, HOXD8, HOXD9, HSF1, HSF2, HSF4, HSF5, HSFX1, HSFX2, HSFY1, HSFY2, IKZF1, IKZF2, IKZF3, IKZF4, IKZF5, INSM1, INSM2, IRF1, IRF2, IRF3, IRF4, IRF5, IRF6, IRF7, IRF8, IRF9, IRX1, IRX2, IRX3, IRX4, IRX5, IRX6, ISL1, ISL2, ISX, JAZF1, JDP2, JRK, JRKL, JUN, JUNB, JUND, KAT7, KCMF1, KCNIP3, KDM2A, KDM2B, KDM5B, KIN, KLF1, KLF10, KLF11, KLF12, KLF13, KLF14, KLF15, KLF16, KLF17, KLF2, KLF3, KLF4, KLF5, KLF6, KLF7, KLF8, KLF9, KMT2A, KMT2B, L3MBTL1, L3MBTL3, L3MBTL4, LBX1, LBX2, LCOR, LCORL, LEF1, LEUTX, LHX1, LHX2, LHX3, LHX4, LHX5, LHX6, LHX8, LHX9, LIN28A, LIN28B, LIN54, LMX1A, LMX1B, LTF, LYL1, MAF, MAFA, MAFB, MAFF, MAFG, MAFK, MAX, MAZ, MBD1, MBD2, MBD3, MBD4, MBD6, MBNL2, MECOM, MECP2, MEF2A, MEF2B, MEF2C, MEF2D, MEIS1, MEIS2, MEIS3, MEOX1, MEOX2, MESP1, MESP2, MGA, MITF, MIXL1, MKX, MLX, MLXIP, MLXIPL, MNT, MNX1, MSANTD1, MSANTD3, MSANTD4, MSC, MSGN1, MSX1, MSX2, MTERF1, MTERF2, MTERF3, MTERF4, MTF1, MTF2, MXD1, MXD3, MXD4, MXI1, MYB, MYBL1, MYBL2, MYC, MYCL, MYCN, MYF5, MYF6, MYNN, MYOD1, MYOG, MYPOP, MYRF, MYRFL, MYSM1, MYT1, MYT1L, MZF1, NACC2, NAIF1, NANOG, NANOGNB, NANOGP8, NCOA1, NCOA2, NCOA3, NEUROD1, NEUROD2, NEUROD4, NEUROD6, NEUROG1, NEUROG2, NEUROG3, NFAT5, NFATC1, NFATC2, NFATC3, NFATC4, NFE2, NFE2L1, NFE2L2, NFE2L3, NFIA, NFIB, NFIC, NFIL3, NFIX, NFKB1, NFKB2, NFX1, NFXL1, NFYA, NFYB, NFYC, NHLH1, NHLH2, NKRF, NME2, NOBOX, NOTO, NPAS1, NPAS2, NPAS3, NPAS4, NR0B1, NR1D1, NR1D2, NR1H2, NR1H3, NR1H4, NR1I2, NR1I3, NR2C1, NR2C2, NR2E1, NR2E3, NR2F1, NR2F2, NR2F6, NR3C1, NR3C2, NR4A1, NR4A2, NR4A3, NR5A1, NR5A2, NR6A1, NRF1, NRL, OLIG1, OLIG2, OLIG3, ONECUT1, ONECUT2, ONECUT3, OSR1, OSR2, OTP, OTX1, OTX2, OVOL1, OVOL2, OVOL3, PA2G4, PATZ1, PAX1, PAX2, PAX3, PAX4, PAX5, PAX6, PAX7, PAX8, PAX9, PBX1, PBX2, PBX3, PBX4, PCGF2, PCGF6, PDX1, PEG3, PGR, PHF1, PHF20, PHF21A, PHOX2A, PHOX2B, PIN1, PITX1, PITX2, PITX3, PKNOX1, PKNOX2, PLAG1, PLAGL1, PLAGL2, PLSCR1, POGK, POU1F1, POU2AF1, POU2F1, POU2F2, POU2F3, POU3F1, POU3F2, POU3F3, POU3F4, POU4F1, POU4F2, POU4F3, POU5F1, POU5F1B, POU5F2, POU6F1, POU6F2, PPARA, PPARD, PPARG, PRDM1, PRDM10, PRDM12, PRDM13, PRDM14, PRDM15, PRDM16, PRDM2, PRDM4, PRDM5, PRDM6, PRDM8, PRDM9, PREB, PRMT3, PROP1, PROX1, PROX2, PRR12, PRRX1, PRRX2, PTF1A, PURA, PURB, PURG, RAG1, RARA, RARB, RARG, RAX, RAX2, RBAK, RBCK1, RBPJ, RBPJL, RBSN, REL, RELA, RELB, REPIN1, REST, REXO4, RFX1, RFX2, RFX3, RFX4, RFX5, RFX6, RFX7, RFX8, RHOXF1, RHOXF2, RHOXF2B, RLF, RORA, RORB, RORC, RREB1, RUNX1, RUNX2, RUNX3, RXRA, RXRB, RXRG, SAFB, SAFB2, SALL1, SALL2, SALL3, SALL4, SATB1, SATB2, SCAND3, SCMH1, SCML4, SCRT1, SCRT2, SCX, SEBOX, SETBP1, SETDB1, SETDB2, SGSM2, SHOX, SHOX2, SIM1, SIM2, SIX1, SIX2, SIX3, SIX4, SIX5, SIX6, SKI, SKIL, SKOR1, SKOR2, SLC2A4RG, SMAD1, SMAD3, SMAD4, SMAD5, SMAD9, SMYD3, SNAI1, SNAI2, SNAI3, SNAPC2, SNAPC4, SNAPC5, SOHLH1, SOHLH2, SON, SOX1, SOX10, SOX11, SOX12, SOX13, SOX14, SOX15, SOX17, SOX18, SOX2, SOX21, SOX3, SOX30, SOX4, SOX5, SOX6, SOX7, SOX8, SOX9, SP1, SP100, SP110, SP140, SP140L, SP2, SP3, SP4, SP5, SP6, SP7, SP8, SP9, SPDEF, SPEN, SPI1, SPIB, SPIC, SPZ1, SRCAP, SREBF1, SREBF2, SRF, SRY, ST18, STAT1, STAT2, STAT3, STAT4, STAT5A, STAT5B, STAT6, TAL1, TAL2, TBP, TBPL1, TBPL2, TBR1, TBX1, TBX10, TBX15, TBX18, TBX19, TBX2, TBX20, TBX21, TBX22, TBX3, TBX4, TBX5, TBX6, TBXT, TCF12, TCF15, TCF20, TCF21, TCF23, TCF24, TCF3, TCF4, TCF7, TCF7L1, TCF7L2, TCFL5, TEAD1, TEAD2, TEAD3, TEAD4, TEF, TERB1, TERF1, TERF2, TET1, TET2, TET3, TFAP2A, TFAP2B, TFAP2C, TFAP2D, TFAP2E, TFAP4, TFCP2, TFCP2L1, TFDP1, TFDP2, TFDP3, TFE3, TFEB, TFEC, TGIF1, TGIF2, TGIF2LX, TGIF2LY, THAP1, THAP10, THAP11, THAP12, THAP2, THAP3, THAP4, THAP5, THAP6, THAP7, THAP8, THAP9, THRA, THRB, THYN1, TIGD1, TIGD2, TIGD3, TIGD4, TIGD5, TIGD6, TIGD7, TLX1, TLX2, TLX3, TMF1, TOPORS, TP53, TP63, TP73, TPRX1, TRAFD1, TRERF1, TRPS1, TSC22D1, TSHZ1, TSHZ2, TSHZ3, TTF1, TWIST1, TWIST2, UBP1, UNCX, USF1, USF2, USF3, VAX1, VAX2, VDR, VENTX, VEZF1, VSX1, VSX2, WIZ, WT1, XBP1, XPA, YBX1, YBX2, YBX3, YY1, YY2, ZBED1, ZBED11, ZBED2, ZBED3, ZBED4, ZBED5, ZBED6, ZBTB1, ZBTB10, ZBTB11, ZBTB12, ZBTB14, ZBTB16, ZBTB17, ZBTB18, ZBTB2, ZBTB20, ZBTB21, ZBTB22, ZBTB24, ZBTB25, ZBTB26, ZBTB3, ZBTB32, ZBTB33, ZBTB34, ZBTB35, ZBTB37, ZBTB38, ZBTB39, ZBTB4, ZBTB40, ZBTB41, ZBTB42, ZBTB43, ZBTB44, ZBTB45, ZBTB46, ZBTB47, ZBTB48, ZBTB49, ZBTB5, ZBTB6, ZBTB7A, ZBTB7B, ZBTB7C, ZBTB8A, ZBTB8B, ZBTB9, ZC3H8, ZEB1, ZEB2, ZFAT, ZFHX2, ZFHX3, ZFHX4, ZFP1, ZFP14, ZFP2, ZFP28, ZFP3, ZFP30, ZFP37, ZFP41, ZFP42, ZFP57, ZFP62, ZFP64, ZFP69, ZFP69B, ZFP82, ZFP90, ZFP91, ZFP92, ZFPM1, ZFPM2, ZFX, ZFY, ZGLP1, ZGPAT, ZHX1, ZHX2, ZHX3, ZIC1, ZIC2, ZIC3, ZIC4, ZIC5, ZIK1, ZIM2, ZIM3, ZKSCAN1, ZKSCAN2, ZKSCAN3, ZKSCAN4, ZKSCAN5, ZKSCAN7, ZKSCAN8, ZMAT1, ZMAT4, ZNF10, ZNF100, ZNF101, ZNF107, ZNF112, ZNF114, ZNF117, ZNF12, ZNF121, ZNF124, ZNF132, ZNF133, ZNF134, ZNF135, ZNF136, ZNF138, ZNF14, ZNF140, ZNF141, ZNF142, ZNF143, ZNF146, ZNF148, ZNF154, ZNF155, ZNF157, ZNF16, ZNF160, ZNF165, ZNF169, ZNF17, ZNF174, ZNF175, ZNF177, ZNF18, ZNF180, ZNF181, ZNF182, ZNF184, ZNF189, ZNF19, ZNF195, ZNF197, ZNF2, ZNF20, ZNF200, ZNF202, ZNF205, ZNF207, ZNF208, ZNF211, ZNF212, ZNF213, ZNF214, ZNF215, ZNF217, ZNF219, ZNF22, ZNF221, ZNF222, ZNF223, ZNF224, ZNF225, ZNF226, ZNF227, ZNF229, ZNF23, ZNF230, ZNF232, ZNF233, ZNF234, ZNF235, ZNF236, ZNF239, ZNF24, ZNF248, ZNF25, ZNF250, ZNF251, ZNF253, ZNF254, ZNF256, ZNF257, ZNF26, ZNF260, ZNF263, ZNF264, ZNF266, ZNF267, ZNF268, ZNF273, ZNF274, ZNF275, ZNF276, ZNF277, ZNF28, ZNF280A, ZNF280B, ZNF280C, ZNF280D, ZNF281, ZNF282, ZNF283, ZNF284, ZNF285, ZNF286A, ZNF287, ZNF292, ZNF296, ZNF3, ZNF30, ZNF300, ZNF302, ZNF304, ZNF311, ZNF316, ZNF317, ZNF318, ZNF319, ZNF32, ZNF320, ZNF322, ZNF324, ZNF324B, ZNF326, ZNF329, ZNF331, ZNF333, ZNF334, ZNF335, ZNF337, ZNF33A, ZNF33B, ZNF34, ZNF341, ZNF343, ZNF345, ZNF346, ZNF347, ZNF35, ZNF350, ZNF354A, ZNF354B, ZNF354C, ZNF358, ZNF362, ZNF365, ZNF366, ZNF367, ZNF37A, ZNF382, ZNF383, ZNF384, ZNF385A, ZNF385B, ZNF385C, ZNF385D, ZNF391, ZNF394, ZNF395, ZNF396, ZNF397, ZNF398, ZNF404, ZNF407, ZNF408, ZNF41, ZNF410, ZNF414, ZNF415, ZNF416, ZNF417, ZNF418, ZNF419, ZNF420, ZNF423, ZNF425, ZNF426, ZNF428, ZNF429, ZNF43, ZNF430, ZNF431, ZNF432, ZNF433, ZNF436, ZNF438, ZNF439, ZNF44, ZNF440, ZNF441, ZNF442, ZNF443, ZNF444, ZNF445, ZNF446, ZNF449, ZNF45, ZNF451, ZNF454, ZNF460, ZNF461, ZNF462, ZNF467, ZNF468, ZNF469, ZNF470, ZNF471, ZNF473, ZNF474, ZNF479, ZNF48, ZNF480, ZNF483, ZNF484, ZNF485, ZNF486, ZNF487, ZNF488, ZNF490, ZNF491, ZNF492, ZNF493, ZNF496, ZNF497, ZNF500, ZNF501, ZNF502, ZNF503, ZNF506, ZNF507, ZNF510, ZNF511, ZNF512, ZNF512B, ZNF513, ZNF514, ZNF516, ZNF517, ZNF518A, ZNF518B, ZNF519, ZNF521, ZNF524, ZNF525, ZNF526, ZNF527, ZNF528, ZNF529, ZNF530, ZNF532, ZNF534, ZNF536, ZNF540, ZNF541, ZNF543, ZNF544, ZNF546, ZNF547, ZNF548, ZNF549, ZNF550, ZNF551, ZNF552, ZNF554, ZNF555, ZNF556, ZNF557, ZNF558, ZNF559, ZNF560, ZNF561, ZNF562, ZNF563, ZNF564, ZNF565, ZNF566, ZNF567, ZNF568, ZNF569, ZNF57, ZNF570, ZNF571, ZNF572, ZNF573, ZNF574, ZNF575, ZNF576, ZNF577, ZNF578, ZNF579, ZNF580, ZNF581, ZNF582, ZNF583, ZNF584, ZNF585A, ZNF585B, ZNF586, ZNF587, ZNF587B, ZNF589, ZNF592, ZNF594, ZNF595, ZNF596, ZNF597, ZNF598, ZNF599, ZNF600, ZNF605, ZNF606, ZNF607, ZNF608, ZNF609, ZNF610, ZNF611, ZNF613, ZNF614, ZNF615, ZNF616, ZNF618, ZNF619, ZNF620, ZNF621, ZNF623, ZNF624, ZNF625, ZNF626, ZNF627, ZNF628, ZNF629, ZNF630, ZNF639, ZNF641, ZNF644, ZNF646, ZNF648, ZNF649, ZNF652, ZNF653, ZNF654, ZNF655, ZNF658, ZNF66, ZNF660, ZNF662, ZNF664, ZNF665, ZNF667, ZNF668, ZNF669, ZNF670, ZNF671, ZNF672, ZNF674, ZNF675, ZNF676, ZNF677, ZNF678, ZNF679, ZNF680, ZNF681, ZNF682, ZNF683, ZNF684, ZNF687, ZNF688, ZNF689, ZNF69, ZNF691, ZNF692, ZNF695, ZNF696, ZNF697, ZNF699, ZNF7, ZNF70, ZNF700, ZNF701, ZNF703, ZNF704, ZNF705A, ZNF705B, ZNF705D, ZNF705G, ZNF706, ZNF707, ZNF708, ZNF709, ZNF71, ZNF710, ZNF711, ZNF713, ZNF714, ZNF716, ZNF717, ZNF718, ZNF721, ZNF724, ZNF726, ZNF727, ZNF728, ZNF729, ZNF730, ZNF732, ZNF735, ZNF736, ZNF737, ZNF74, ZNF740, ZNF746, ZNF747, ZNF749, ZNF750, ZNF75A, ZNF75D, ZNF76, ZNF761, ZNF763, ZNF764, ZNF765, ZNF766, ZNF768, ZNF77, ZNF770, ZNF771, ZNF772, ZNF773, ZNF774, ZNF775, ZNF776, ZNF777, ZNF778, ZNF780A, ZNF780B, ZNF782, ZNF783, ZNF784, ZNF785, ZNF786, ZNF787, ZNF789, ZNF79, ZNF790, ZNF791, ZNF792, ZNF793, ZNF799, ZNF8, ZNF80, ZNF800, ZNF804A, ZNF804B, ZNF805, ZNF808, ZNF81, ZNF813, ZNF814, ZNF816, ZNF821, ZNF823, ZNF827, ZNF829, ZNF83, ZNF830, ZNF831, ZNF835, ZNF836, ZNF837, ZNF84, ZNF841, ZNF843, ZNF844, ZNF845, ZNF846, ZNF85, ZNF850, ZNF852, ZNF853, ZNF860, ZNF865, ZNF875, ZNF878, ZNF879, ZNF880, ZNF883, ZNF888, ZNF891, ZNF90, ZNF91, ZNF92, ZNF93, ZNF98, ZNF99, ZSCAN1, ZSCAN10, ZSCAN12, ZSCAN16, ZSCAN18, ZSCAN2, ZSCAN20, ZSCAN21, ZSCAN22, ZSCAN23, ZSCAN25, ZSCAN26, ZSCAN29, ZSCAN30, ZSCAN31, ZSCAN32, ZSCAN4, ZSCAN5A, ZSCAN5B, ZSCAN5C, ZSCAN9, ZUP1, ZXDA, ZXDB, ZXDC, ZZZ3
